Paper: PMC12429960
Gene lists read by software from the paper's tables and supplementary files (Rummagene). Names were converted to human gene symbols, whatever the organism studied; row order is not kept.

Column: ugaf008_Supplemental_File.pdf-0-Unnamed_0
Genes (38): COG4 CTBP2 BSX COG6 CBX7 CHD7 CRTC1 BEGAIN DET1 EIF4G1 DST BRD8 DPYD CADM1 BDNF EED DDX18 BMAL1 CCNL1 CADPS2 ADAM12 BEND6 DLK1 DLGAP1 CCDC85A ADPRH BRWD1 CSMD1 ADARB2 ASCC3 EEFSEC BYSL ESR1 ACAD11 ACTB BCDIN3D BCL11A CENPW

Column: ugaf008_Supplemental_File.pdf-0-Unnamed_1
Genes (37): NTRK2 NSMF NCOA7 NDN PROKR2 PRDM13 NPTXR PCSK2 OLFM3 NUCKS1 OTX1 MRTFB MAGEL2 NFAT5 PCSK1 PGR NPBWR1 LRP1B CIMAP1A PARP10 PROK2 OTX2 OLFM2 PCDH7 LIN28B LIN28A NR4A2 PHF21A NEGR1 MAP2K5 NR0B1 MKRN3 NPHP3 PLCL1 NR5A2 POU1F1 PEX2

Column: ugaf008_Supplemental_File.pdf-0-Unnamed_2
Genes (37): APOE ADRB3 ABCC8 AGTR2 AKR1C3 ADAMTS13 ACVR1C WDR25 AIRE ACE ACVR1 ADRB2 ACVR2A WSCD1 ACVR1B AMH GRK3 ADIPOQ AFF2 ANKK1 WDR6 AKT1 ACVRL1 WWP2 AGT ACVR2B ZNF483 AKR1C2 ALDH1B1 AGTR1 B3GNT5 ADAMTS9 AR ANOS1 YY1 AMHR2 ARRB2

Column: ugaf008_Supplemental_File.pdf-0-Unnamed_3
Genes (39): ECT2 DRD5 EIF2B4 DRD2 FGFR1OP2 CYP2B6 F5 TENT5A FMO1 FMO3 F2 CYP21A2 EBF2 FMN2 GABBR2 FOXL2 DIAPH2 CYP1A1 CYP3A4 CYP2A6 CYP1B1 DRD1 ESR2 EME1 EML1 EIF2B2 GABRB2 CYP19A1 DOK5 DRD3 DOT1L EIF2B5 DDC FST CYP1A2 FMR1 DBH GABRA1 FSHR

Column: ugaf008_Supplemental_File.pdf-0-Unnamed_4
Genes (39): LEFTY2 NR3C1 OPRM1 LIPE MCHR1 MFHAS1 OPRD1 MAOB PENK NPY1R NOS3 NR0B2 MAOA NBN MSTN PDYN LDLR NEK4 LEFTY1 MC2R NEK2 NODAL LIF MC4R MAPK14 NLRP5 LEPROTL1 MC3R OPRK1 LHCGR NFKB1 NFKB2 NOG LHB NPY PCM1 NKX2-1 PCSK9 NPY5R

Column: ugaf008_Supplemental_File.pdf-0-Unnamed_5
Genes (12): UGT2B4 UGT1A1 UCP2 TH TM7SF3 TPH1 UCP1 ZNF71 UCP3 TGFBR3 TNF UGT2B7

Column: ugaf008_Supplemental_File.pdf-1-ETV5
Genes (47): LGR4 GALNT10 EVI5L KCTD13 LEP KCNK9 GNRHR INHBA HDHD2 HS6ST1 FGFR1 KDM3B FGF8 HTR1F FUT8 IL20RB GNPDA2 GHR FSHB SACK1B HESX1 KLHDC8B HNF4A LEPR KLF12 KDM4A KISS1 KISS1R KDM4C LHX3 JADE2 GAPDH IRX3 FRS3 LEKR1 GTF2IRD1 IMPG1 GPR45 GAB2 HCRTR2 GNRH1 HACE1 GPRC5B GTF2I IGSF11 FTO IGF2BP2

Column: ugaf008_Supplemental_File.pdf-1-PTPRD
Genes (47): TACR3 TMEM245 UBA7 SIX6 REEP2 STARD4 THRB VGLL3 RXRG SEC16B RAB29 TENM2 SEC23IP TMEM108 TNNI3K SOX2 SEZ6L2 VDR PTPRF RMI1 SCRIB RBM6 TRA2B TMEM18 SOX10 SIM1 TEX29 THRSP TRMT11 TMEM38B TRIM66 SMARCAD1 RDH8 RETN SLIT3 TAC1 SATB2 TRPC6 RORA TYW3 SEMA3A TCF7 PTPRK TRAPPC9 STXBP4 WDR11 SIRT3

Column: ugaf008_Supplemental_File.pdf-1-BCAT1
Genes (48): CYP11A1 CHRNB4 CRHR2 BMPR1B CHRNB3 CHRNA4 BMP3 CHRNB1 CHRNA10 COMT CRHR1 CGB5 CEP70 DNAI7 CHFR BMPR1A CHRNE CCR3 CHRNG BMP8B CCK CHRNA1 CHRNA5 BMP10 BMPR2 CCL5 CYP17A1 BMP7 CNR1 BMP4 BMP6 CGA CHRNA9 CHRND CHRNB2 CD40LG BMP5 BUB3 CITED4 CHRNA7 BMP2 CHRNA3 CDK12 BMP15 CBR3 CHRNA6 CHRNA2 COL1A1

Column: ugaf008_Supplemental_File.pdf-1-GAD2
Genes (48): HSD17B4 GDF6 GDF7 IGF1 HSD3B1 INHBE IGF2R GDF3 GHRL INHBC IGF2 HSD17B1 GALT KRAS IGFALS HSD3B2 GDF10 GH1 GDF1 INHA HTR1A INHBB IGFBP2 GHRHR INSR GDF11 IRS1 HTR2A GDF2 GHRH IGFBP5 IGFBP1 HTR5A HIVEP1 INS IL1RN HSD17B3 IGF1R HBE1 IL6 INSRR IGFBP4 HTR2C GNB3 GDF9 IGFBP6 HSD17B2 IGFBP3

Column: ugaf008_Supplemental_File.pdf-1-PLIN1
Genes (48): SMAD5 TAX1BP1 SLC6A4 TGFB1 SSTR2 POF1B PRLR POLG SLC2A12 SHBG TAC3 PRL PTPN11 SSTR3 SSTR1 SMAD7 PPARG TGFB2 SST SSTR4 SMAD3 SCARB1 SULT1A1 TGFB3 SMAD1 ROCK1 PTH1R SLC2A6 SMAD6 R3HCC1 SPAST PPIF SRD5A2 TCF7L2 SREBF2 SERPINE1 SRD5A1 SSTR5 SORBS1 SMAD2 TGFBR2 SMAD4 TGFBR1 STAR SLC12A7 TACC1 SLC6A3 POMC
